Gene lists read by software from the paper's tables and supplementary files (Rummagene). Names were converted to human gene symbols, whatever the organism studied; row order is not kept.

Genes (160): ACAA2, ACADSB, ACSL1, ACTB, ACTC1, ADH1A, ADH1B, ADH1C, ADH4, ADH6, AKR1C1, ALDH2, ARG1, ASS1, ATP5F1A, ATP5F1B, ATP5F1C, ATP5PO, BRD3, BTBD8, BTBD9, C4A, CCDC50, CES1, CLU, COL6A1, COL6A2, COL6A3, COPA, CPS1, CTSG, DLAT, DPYS, ECH1, EEF1A1, EEF2, EMILIN1, F5, FASN, FBN1, FCGR3A, FGA, FGB, FGG, FLOT1, FLOT2, FTCD, GALK1, GBF1, GLDC, GLYAT, GOT2, GYS2, H2BC12, HBB, HNRNPM, HP, HSD17B4, HSPA1L, HSPA5, HSPA8, HSPB1, IDH2, INHBE, JUP, KRT1, KRT10, KRT14, KRT2, KRT5, KRT6C, KRT9, LAMA4, LDHA, MAT1A, MCCC1, MCCC2, MTHFD1, MYH10, MYH9, MYL6, NACA, NAMPT, NUP210, PC, PCK2, PFKL, PHB1, PHB2, PHKA2, PHKB, PHKG2, PPL, PRDX1, PRDX2, PRDX3, RAN, RCN1, RPL10, RPL10A, RPL11, RPL12, RPL13, RPL13A, RPL14, RPL15, RPL18, RPL18A, RPL19, RPL24, RPL26, RPL27, RPL27A, RPL3, RPL35A, RPL36, RPL4, RPL6, RPL7, RPL7A, RPL8, RPL9, RPS11, RPS13, RPS14, RPS15, RPS15A, RPS16, RPS18, RPS2, RPS24, RPS25, RPS3, RPS4X, RPS6, RPS8, RPS9, SCP2, SERPINA1, SLC25A13, SLC25A5, SRSF1, SRSF3, SRSF6, SRSF7, SULT1A1, TGM2, THNSL1, TRIM21, TUBA1B, TUBA4A, TUBB, TUBB2A, TUBB4B, TUFM, UGT2B4, UGT2B7, VAT1, VDAC2, ZFHX3
Column: Table2.XLSX-Liver-Unnamed_1
Caption: interaction were determined using the computational tools provided online at http://crapome.org (Choi et al., **2**)  LC-MS/MS identification of interacting proteins in human tissue S9 fractions  Click here for additional data file

Genes (169): ACAA2, ACAT1, ACIN1, ACOT8, ACSL1, ACTB, ACTC1, ACY1, ADH1B, AHNAK, AHSG, ALB, ALDH4A1, ALDH6A1, ALDOA, ALDOB, APOA1, APOB, APOE, ASS1, ATP5F1A, ATP5F1B, ATP5F1C, ATP5PO, ATP6V1A, BGN, BRD3, C3, CAPZA1, CAPZA2, CAPZB, CCDC50, CD2AP, CLINT1, CLU, CNDP2, COL6A1, COL6A2, COL6A3, CRYAB, DBT, DDX1, DDX3X, DHRS4, DSP, DYNC1H1, ECH1, ECHS1, EEF1A1, EHHADH, EIF4A1, ENO1, EZR, FGG, GAPDH, GATM, GBF1, GLYAT, GSTA1, GSTA2, H2BC12, HBB, HDAC6, HNRNPC, HNRNPF, HNRNPH1, HNRNPK, HNRNPM, HP, HPX, HSP90AB1, HSPA5, HSPA8, HSPB1, HSPD1, IDH2, ITIH4, ITPR2, KRT1, KRT10, KRT14, KRT18, KRT2, KRT5, KRT6B, KRT8, KRT9, LDHB, MCCC2, MVP, MYCBP2, MYH11, MYH9, MYL6, MYO6, NACA, PALD1, PC, PCK2, PFKL, PHKA2, PHKB, PKM, PPIA, PPL, PRDX1, PRDX2, PREB, PRPF40A, PTBP1, PTCD3, RNPS1, RPL10, RPL11, RPL12, RPL13, RPL13A, RPL14, RPL15, RPL18, RPL19, RPL22, RPL27, RPL3, RPL36, RPL4, RPL6, RPL7, RPL7A, RPL8, RPS14, RPS15A, RPS16, RPS18, RPS2, RPS24, RPS26, RPS3, RPS3A, RPS8, RPS9, RTRAF, SERPINA1, SERPING1, SHMT1, SLC25A5, SLC34A2, SRRM2, SRSF1, SRSF10, SRSF3, SRSF4, SRSF5, SRSF6, SRSF7, SRSF9, TNS1, TOP2B, TRA2A, TRA2B, TRIM21, TUBA1B, TUBA4A, TUBB, TUBB2A, TUBB2B, TUBB4B, TUFM, UGT2B7
Column: Table2.XLSX-Kidney-Unnamed_1

Genes (117): ACOT8, ACTB, ACTC1, AHSA1, ANXA2, ARF4, ATP5F1A, BBS10, CAPZA2, CAPZB, CD2AP, CHMP4B, CLCA1, CLDN3, CLINT1, COPA, CPS1, CPT1A, ECH1, EEF1A1, FCGBP, FMOD, GAPDH, GBF1, GFPT1, GSTA1, H2BC11, H2BC14, HNRNPC, HNRNPM, HSPA5, ITLN1, KLHL40, KRT1, KRT10, KRT14, KRT2, KRT5, KRT8, KRT9, LGALS4, MEP1A, MEP1B, MYCBP2, MYH10, MYH14, MYH9, MYL12B, MYL6, MYO1A, MYO1C, MYO1D, MYO6, PCK2, PDIA3, PHKA2, PHKB, PRDX1, PRDX2, RAB10, RALGAPA1, RALGAPA2, RALGAPB, RPL10, RPL11, RPL13, RPL13A, RPL14, RPL15, RPL18, RPL18A, RPL19, RPL23, RPL24, RPL27, RPL27A, RPL28, RPL3, RPL31, RPL35A, RPL4, RPL6, RPL7, RPL7A, RPL9, RPS13, RPS14, RPS15, RPS15A, RPS16, RPS18, RPS2, RPS23, RPS24, RPS26, RPS3, RPS3A, RPS4X, RPS6, RPS8, RPS9, SERPINA1, SLC25A5, TDRKH, THEM6, TLK2, TRIM21, TTN, TUBA1B, TUBB, TUBB4B, TUFM, UGT2A3, UGT2B17, VIL1, YBX1, ZG16
Column: Table2.XLSX-Intestine-Unnamed_1

Genes (291): ABCD3, ABCE1, ACACA, ACOT8, ACTB, ACTC1, ACTR2, ACTR3, AFF4, AHNAK, AHSA1, ANXA2, ARF3, ARGLU1, ARHGEF2, ASS1, ATAD3A, ATP2A2, ATP5F1A, ATP5F1B, ATP5F1C, ATP5MG, ATP5PO, BAG2, BANF1, BRAP, CABIN1, CAD, CAND1, CAPZA1, CAPZA2, CAPZB, CCDC50, CCT3, CD2AP, CD2BP2, CDK1, CFL1, CHERP, CLMN, COPB1, COPG1, CSNK1A1, CTNND1, DAPK3, DARS1, DDX20, DDX23, DDX3X, DDX46, DDX5, DERL1, DHCR7, DHX15, DHX40, DPM1, DSP, ECH1, EEF1A1, EFTUD2, EHD4, EIF4A1, ENO1, EPRS1, ERLIN1, ESYT2, EXOC1, FARSA, FBL, FCGBP, GAPDH, GBF1, GCN1, GEMIN6, GEMIN8, GFOD1, GFOD2, GFPT1, H1-4, H1-5, H2AC20, H2BC11, H2BC14, HADHB, HIRA, HMGA1, HNRNPC, HNRNPF, HNRNPH1, HNRNPH2, HNRNPK, HNRNPM, HNRNPU, HSD17B10, HSD17B12, HSP90AB1, HSPA5, HSPA8, HSPA9, HSPD1, IARS1, IDH2, INTS1, IPO7, IPO9, KIF1B, KRT1, KRT10, KRT13, KRT16, KRT18, KRT19, KRT2, KRT20, KRT5, KRT6A, KRT6B, KRT8, KRT80, KRT9, LASP1, LBR, LDHA, LIMA1, LMNA, LUZP1, MACROH2A1, MAP2K3, MAP4, MAP7, MBNL1, MCCC1, MCCC2, MCM7, MSH2, MYCBP2, MYH10, MYH14, MYH9, MYL12B, MYL6, MYO1C, MYO1D, NAMPT, NDUFA10, NDUFA13, NF1, NIPBL, NONO, NPEPPS, NPM1, NSRP1, NSUN2, NUP205, PALD1, PCID2, PCK2, PDCD6, PFKL, PFKP, PGAM5, PHB2, PHKA1, PHKA2, PHKB, PHKG2, PKM, PKP3, PLEC, PPIA, PPIL4, PPL, PRDX1, PRKDC, PRPF6, PRPF8, PUF60, PYGB, RAB10, RAB1B, RAB20, RACK1, RAE1, RALGAPA1, RALGAPA2, RALGAPB, RAN, RARS1, RBM17, RBM39, RCN2, RFC1, RNF213, RPL10, RPL10A, RPL11, RPL12, RPL13, RPL13A, RPL15, RPL18, RPL22, RPL23, RPL23A, RPL24, RPL27, RPL27A, RPL28, RPL29, RPL3, RPL35, RPL38, RPL4, RPL6, RPL7, RPL7A, RPL9, RPN1, RPS10, RPS11, RPS13, RPS14, RPS15, RPS15A, RPS16, RPS18, RPS19, RPS2, RPS24, RPS25, RPS26, RPS3, RPS3A, RPS4X, RPS6, RPS7, RPS8, RPS9, RSL1D1, RTCB, SACK1B, SEC16A, SEC61A1, SH3KBP1, SLC1A5, SLC25A1, SLC25A10, SLC25A13, SLC25A3, SLC25A5, SLC25A6, SNRNP200, SNRPD2, SPECC1L, SRRM2, SRSF1, SRSF10, SRSF11, SRSF3, SRSF6, SRSF7, STT3A, SUN1, TAGLN2, TCP1, THEM6, THRAP3, TLK2, TMEM263, TMOD3, TMPO, TNPO3, TPM3, TRIM21, TRPS1, TUBA1B, TUBA4A, TUBB, TUBB4B, TUFM, U2SURP, UBN1, UBN2, UNC45A, UQCRC2, VDAC2, XPO1, XPOT, YWHAZ, ZNF609, ZNF638
Column: Table2.XLSX-HT-29-Unnamed_1

Genes (10): ECH1, GBF1, PHKA2, PHKB, PHKG2, PRDX1, PRDX2, SLC25A5, UGT2B4, UGT2B7
Column: fphar-08-00023.nxml--Liver
Caption: metabolic proteins playing roles in detoxification and bioenergetic pathways (Figure 3). They include the UGT**2**  Complete names of most significant UGT1A protein partnersaAbbreviationACAA2ACAT1/SOAT1ACOT8ACSL1ADH1BALDH2ALDH6A1ASS1ATP5A1CALM1CPT1ACYP3A4ECH1ECHS1EHHADHGAPDHGBF1GLYATGSTA1HSPA8IDH2ITPR2PCPCK2PDIA3PFKLPHKA2PHKBPHKG2PKMPRDX1PRDX2PRDX3RALGAPA1RALGAPA2RALGAPBSCP2SH3KBP1SLC25A13SLC25A5SLC34A2TOP2BTRA2B

Genes (9): ASS1, ATP5F1A, HSPA8, PFKL, PRDX1, PRDX2, SLC34A2, TOP2B, TRA2B
Column: fphar-08-00023.nxml--Unnamed_4

Genes (10): ATP5F1A, ECH1, GBF1, PDIA3, PRDX1, PRDX2, RALGAPA2, RALGAPB, SLC25A5, UGT2A3
Column: fphar-08-00023.nxml--Unnamed_8

Genes (42): ACAA2, ACOT8, ACSL1, ADH1B, ALDH2, ALDH6A1, ASS1, ATP5F1A, CALM1, CPT1A, CYP3A4, ECH1, ECHS1, EHHADH, GAPDH, GBF1, GLYAT, GSTA1, HSPA8, IDH2, ITPR2, PC, PCK2, PDIA3, PFKL, PHKA2, PHKB, PHKG2, PKM, PRDX1, PRDX2, PRDX3, RALGAPA1, RALGAPA2, RALGAPB, SCP2, SH3KBP1, SLC25A13, SLC25A5, SLC34A2, TOP2B, TRA2B
Column: fphar-08-00023.nxml--Protein_Namesb

Genes (12): UGT1A1, UGT1A10, UGT1A3, UGT1A4, UGT1A5, UGT1A6, UGT1A8, UGT1A9, UGT2A3, UGT2B17, UGT2B4, UGT2B7
Column: Table1.XLSX-UGT_ID_and_coverage-Unnamed_0
Caption: Identification of proteins in Scaffold (version 4.6.**1**)  UGT1A enzymes affinity purified from human tissue S9 fractions  Click here for additional data file

Paper: PMC5290407
